Gene lists read by software from the paper's tables and supplementary files (Rummagene). Names were converted to human gene symbols, whatever the organism studied; row order is not kept.

Genes (7): ANXA3, CHEK2, EWSR1, MAN2B2, RTTN, SLC35A4, TIAM1
Column: Table_2.xlsx-Coding_Variants-Unnamed_1
Caption: The proteins corresponding to the shortlisted variants ( **Table S2**)  Coding and non-coding variants with scores  Click here for additional data file

Genes (6): DESI2, DPYSL3, MECP2, RYK, SGTB, SLC25A12
Column: Table_2.xlsx-3_UTRs-Unnamed_1
Caption: The proteins corresponding to the shortlisted variants ( **Table S2**)  Coding and non-coding variants with scores  Click here for additional data file

Paper: PMC7937922
